Paper: PMC11258014
Source: Rummagene, which extracts columns of genes from supplementary tables. Genes are given as human symbols even where the study used another organism, and not in the table's order.

Column: fnut-11-1417526.nxml-Table_2-DEG_cluster; Table_1.xlsx-Table_S16-Unnamed_4; Table_1.xlsx-Table_S23-Unnamed_6
Genes (6): C6orf47, GPANK1, CLIC1, PRB3, MSH5, BAG6

Column: Table_1.xlsx-Table_S14-Supplementary_Table_S14_KEGG_enrichment_analysis_of_different_expression_trends_DEGs_in_P_heterophylla_tuberous_roots_after_ABA_treatment
Genes (5): PRB3, GPANK1, BAG6, MSH5, C6orf47
